Paper: PMC11357571
Source: Rummagene, which extracts columns of genes from supplementary tables. Genes are given as human symbols even where the study used another organism, and not in the table's order.

Column: nutrients-16-02639.nxml-Table_1-Gene_Name
Genes (7): BDNF, HTR2A, MTHFR, NTRK2, OXTR, SLC6A2, SNAP25
